Paper: PMC9658433
Source: Rummagene, which extracts columns of genes from supplementary tables. Genes are given as human symbols even where the study used another organism, and not in the table's order.

Column: ijms-23-13232.nxml--Gene_Symbol
Caption: circRNAs (p < 0.05) were 26: 3 downregulated and 23 upregulated, as shown in **Table 2**  Up and down regulated circRNAs in AD vs HC. Fold Change cut off: 2.0; p-value cut off: 0.05STX5DENND5ABRAFTLR5CADM4ATP13A1PITRM1AL161626.1MEIS1GAB3PRRG1TUBD1MYO1GZEB1TPTE2SRPK1GID8SATB2UBR5ARAP2PCMT1LOC100271836TADA2ANOL10HADHA
Genes (23): ARAP2, ATP13A1, BRAF, CADM4, DENND5A, GAB3, GID8, HADHA, MEIS1, MYO1G, NOL10, PCMT1, PITRM1, PRRG1, SATB2, SRPK1, STX5, TADA2A, TLR5, TPTE2, TUBD1, UBR5, ZEB1
